Source: Rummagene, which extracts columns of genes from supplementary tables. Genes are given as human symbols even where the study used another organism, and not in the table's order.

Genes (38): ABAT, ACAA1, ACOT4, ACTA1, AKR1E2, ATXN1, BIRC2, CELF2, CEP126, CYP19A1, DHRS4, ENPP2, FABP3, GSTA1, GSTA2, GSTT1, HACD3, HSD17B6, IFITM2, ITLN1, ITLN2, KCNJ2, LIPE, LPAR3, MDH2, MSLN, MYH11, NDST4, NR3C2, P3H2, PRRT2, PTGR1, RNASE6, SLC25A24, SLC9A4, SP100, SULT1C4, TMEM14C
Column: 12864_2019_6044_MOESM1_ESM.xlsx-cluster2-Alias
Caption: Based on the analysis of DEG (FDR 0.**1**)  Table S1. DEGs across the stages from porcine embryos on Day 8, 10, and 12, respectively. (XLSX 2707 kb)

Genes (530): ABAT, ABCA12, ABCB1, ABCD3, ACAA1, ACACA, ACBD4, ACO1, ACOT4, ACOT6, ACP7, ACSL3, ACSL4, ACSS2, ACTA1, ACTN1, ACTR3B, ADAMTS13, ADARB1, ADGRL3, ADM, AFAP1L1, AGK, AGPAT2, AGPAT3, AGR2, AKAP7, AKR1E2, ALAS2, ALDH1B1, ALOX12, ALS2CL, AMACR, AMOTL2, ANK3, ANKRD33B, ANKRD44, ANO9, ANOS1, ANXA5, APOBEC2, ARHGAP24, ARHGEF15, ARHGEF37, ARSJ, AS3MT, ASB4, ASS1, ATG9B, ATL1, ATP11A, ATP2C2, ATP6V1G1, ATP6V1G3, ATP8B3, ATXN1, B4GALNT2, BASP1, BCAS3, BCAS4, BICDL1, BIRC2, BLTP3B, BLVRB, BOK, BPGM, BTBD2, BTG1, C12orf56, C1orf216, C4BPA, CACFD1, CACNA1C, CACNA2D3, CALCB, CAMK2G, CAMK4, CAMKK2, CARF, CAST, CAV1, CCBE1, CCKBR, CCN5, CD86, CDKN1B, CDKN1C, CELF2, CEP126, CHD3, CHIC1, CHPT1, CHRM4, CHRNA7, CHRNB4, CLCA1, CLCA2, CLCN4, CLEC2D, CLGN, CNDP1, CNR2, CPEB4, CPT1C, CRIPTO, CRISPLD2, CROCC2, CRYL1, CTDSPL, CTIF, CTSH, CTSZ, CXCL12, CYB5A, CYB5B, CYB5R3, CYP11A1, CYP17A1, CYP19A1, DAB2, DBI, DCAF11, DDAH2, DDHD2, DDX43, DEF6, DHRS1, DHRS4, DHRS7, DKK1, DNAAF9, DOCK11, DOCK4, DRAXIN, DSEL, DUSP5, DYNC1I1, DYNLL2, DYNLT1, EAF2, EEF2K, EEIG2, EFNB2, EGF, ELF5, ELOVL6, EML1, EMP1, EMP2, ENPP2, ENTPD5, EPHX3, ERBB4, ESYT2, ETS2, FAAP20, FABP3, FADS2, FAM131C, FAM149A, FAM171A2, FANCF, FBN2, FBXL16, FBXO15, FBXO48, FGB, FGF7, FGFRL1, FHIP1A, FIBIN, FILIP1L, FLVCR2, FOXO6, FOXRED2, FSIP2, FUCA2, GABBR1, GALNT4, GARNL3, GAS2, GCLC, GCNT2, GGCT, GKAP1, GLDN, GLRX2, GLRX5, GMPR, GNA15, GPAT3, GPD1L, GPR137B, GPR137C, GPR157, GPR37, GRAMD1C, GRHL3, GRINA, GRP, GRTP1, GSTA1, GSTT1, GSTZ1, GTF2A1L, H2AC11, H2AC12, H2AC16, HACD3, HEBP2, HECTD2, HES6, HIBCH, HOXA1, HPGD, HPS6, HSBP1, HSD11B2, HSD17B1, HSD17B6, HSDL2, IDH1, IFITM1, IFITM3, IFNAR2, IFT43, IL17B, IL1B, IL1R1, IL1RAP, IL22RA1, IL24, IMPA1, INAVA, INPP1, INPP5A, INSIG1, INTS6L, IP6K3, IRF6, ITLN2, ITPKA, ITPRID2, IVD, IVNS1ABP, JPH4, KAT2B, KAZALD1, KCNA6, KCNC4, KCNJ2, KCNQ4, KIAA1217, KLF15, KLF6, KLRG2, KRT7, KRT80, KRTAP8-1, KYAT1, LAMB3, LDB2, LIMK2, LIN28B, LIPE, LNX1, LPAR3, LPCAT1, LPL, LRATD1, LRIG2, LRIG3, LRRC20, LRRC3, LYRM1, LZTS1, MAB21L4, MAGI3, MALL, MAOB, MAP3K13, MAP4K4, MAPK8IP1, MBP, MCTP2, MCUB, MDH1, MDK, MEP1B, MGAM, MGLL, MGST1, MMP8, MOB3C, MOGAT1, MORC4, MSH5, MSLN, MST1R, MTMR11, MTMR2, MTMR7, MTUS1, MYBPC3, MYH11, MYLIP, MYLK, MYO18B, MYO5B, MYOF, MYOM1, MYRIP, NAGK, NANOS1, NDNF, NDST2, NDST4, NEK3, NEK6, NEK7, NEK8, NENF, NEURL1B, NFAT5, NICN1, NIN, NINL, NMU, NOTCH1, NPAS1, NPR3, NR3C2, NRARP, NT5C3A, NTN1, OPHN1, OVGP1, P2RX4, P3H2, PABIR2, PAFAH2, PAOX, PAPLN, PAX2, PCYOX1, PDP1, PDPN, PDZD2, PEBP4, PELI1, PFKFB3, PGRMC1, PHACTR1, PHLDA3, PHTF2, PHYH, PIGR, PIK3AP1, PIK3C2B, PITPNA, PKD1, PKD2, PKIB, PKIG, PLAAT3, PLAC9, PLCD3, PLCG2, PLEKHO1, PLK5, PLPPR1, PLS1, PNPLA3, POR, PPP1R18, PRKAG2, PRKCH, PRKX, PRODH2, PRR9, PSTPIP2, PTER, PTGER4, PTGR1, PTK2B, PTK7, PTPRE, PTPRG, PYGL, QDPR, RAB25, RAB26, RAB3B, RABGAP1L, RABGGTA, RASAL2, RASGRF1, RASSF7, RCAN3, RDH16, RDX, REG1B, RHBDL3, RHOBTB3, RIPK4, RNASE6, RSPH6A, RTKN2, RTN2, RUFY2, RUSC2, RXFP3, SACK1C, SATB1, SBSN, SCARA5, SCUBE2, SDR9C7, SECTM1, SERINC3, SERPINB5, SETDB2, SFXN3, SGCG, SGK1, SHB, SHISA3, SIAH1, SIM1, SLC16A11, SLC25A24, SLC25A28, SLC25A35, SLC25A37, SLC25A42, SLC26A6, SLC2A12, SLC2A13, SLC37A2, SLC38A1, SLC39A2, SLC46A2, SLC4A5, SLC6A12, SLC8A1, SLC9A2, SLC9A4, SLCO2B1, SMIM22, SMIM3, SMOC1, SMPDL3A, SMTN, SNURF, SOD1, SOX15, SP100, SPAM1, SPG21, SPHK1, SPIRE2, SPON1, SPTLC3, SRGAP2, SRGN, SRI, STAR, STMN2, STXBP1, SULT1C4, SYNE3, SYTL4, TAGAP, TBXT, TCF21, TDRD6, TDRD7, TECR, TET1, TEX35, TGFB3, TGM1, TIPE3, TJP3, TLCD3A, TLE3, TLR6, TMC6, TMC7, TMCC3, TMEM134, TMEM14C, TMEM158, TMEM170B, TMEM220, TMEM238, TMEM254, TMEM60, TNFAIP3, TNFRSF11A, TP53I3, TP53INP1, TP53INP2, TPBG, TPPP3, TRANK1, TRIM52, TRIM59, TRIM7, TSPAN12, TSPO, TSTD2, TTC9, ULK4, UNC5CL, UNC93A, VGLL1, VGLL3, VWA5A, VWA7, WDR64, WDR72, WDSUB1, WFDC1, WNT5B, WSB1, YIPF4, ZDBF2, ZDHHC1, ZNF608
Column: 12864_2019_6044_MOESM1_ESM.xlsx-cluster2-Hsa_symbol
Caption: Based on the analysis of DEG (FDR 0.**1**)  Table S1. DEGs across the stages from porcine embryos on Day 8, 10, and 12, respectively. (XLSX 2707 kb)

Genes (1053): AASDH, AASDHPPT, AASS, ABCA2, ABCB10, ABCB9, ABCC2, ABCC5, ABCD1, ABCG2, ABHD12, ABHD12B, ABHD18, ABHD6, ABTB3, ACAN, ACSL1, ACSL6, ADAM11, ADAM19, ADAM8, ADAM9, ADAMTS17, ADAMTSL2, ADCY10, ADGRB2, ADGRG2, ADGRG6, ADIPOR1, ADM5, ADORA2A, ADTRP, AFDN, AGFG1, AGO2, AGPAT5, AGTPBP1, AKR1A1, ALDH1L2, ALDH3B1, ALDH4A1, ALKBH5, ALPK3, AMDHD2, AMIGO1, AMN, ANKRD29, ANKRD35, ANKRD50, ANO1, ANO5, ANXA10, ANXA6, APBA1, APOBR, APRT, AQP3, AQP9, ARG1, ARG2, ARHGAP18, ARHGAP27, ARL14EPL, ARL5A, ARL6IP5, ARL8B, ARPP21, ASB18, ASCL2, ASIC1, ASNSD1, ASPG, ASPNAT, ASTN1, ATN1, ATP10D, ATP11B, ATP13A2, ATP1B3, ATP2B1, ATP6V0A1, ATP6V1A, ATP6V1C2, ATP8A1, AXIN2, B3GNT2, B3GNT8, B4GALT5, BAG2, BAHCC1, BAIAP2L1, BARD1, BATF2, BCAN, BCL2L1, BCL6, BCL6B, BDH1, BEST2, BIRC3, BLNK, BNC2, BPI, BRWD3, BTK, BTN1A1, BTN2A2, C1GALT1, C2CD2, C2CD4C, CA8, CACHD1, CACNA1H, CACNA1S, CACNA2D1, CALHM4, CALHM5, CALML5, CAMK1G, CAMK2D, CAMKK1, CAPN5, CAPN6, CAPRIN1, CARM1, CARNMT1, CASKIN2, CASQ2, CASR, CASS4, CAT, CBL, CCDC134, CCDC68, CCDC69, CCDC86, CCNB1IP1, CCND3, CCNJL, CCSER1, CD37, CD81, CD82, CD9, CDC25A, CDC42EP1, CDH22, CDIPT, CDK5R1, CDKL1, CDS1, CDX2, CEMIP, CEP131, CEP192, CEP250, CEP85L, CEPT1, CERS3, CERS6, CFAP184, CFL2, CHRNA3, CHST11, CHST9, CITED4, CKAP2L, CLDN8, CLIC1, CLIC4, CLIP1, CLN3, CLN6, CLN8, CLUH, CMKLR2, CMTM4, CNDP2, CNRIP1, CNTNAP2, COL11A1, COL27A1, COL5A1, COLGALT2, COTL1, CPE, CPLX1, CPT1B, CRABP2, CRACDL, CRHR1, CRK, CRMP1, CRYBG2, CSTB, CT55, CTBP2, CTH, CTNNAL1, CTPS1, CTSC, CTSD, CTSW, CXCR4, CYP27B1, CYYR1, DACT1, DAGLA, DAPL1, DAZL, DBN1, DBP, DCBLD2, DCLK3, DCLRE1C, DCTD, DCUN1D3, DDI2, DDX31, DENND3, DENND4A, DENR, DEPDC7, DGKZ, DIP2C, DIPK1A, DKKL1, DLGAP3, DMD, DMXL2, DNAH3, DNAJB1, DNAJC12, DNAJC13, DNAJC27, DNMT3A, DOK6, DOK7, DPP4, DPPA2, DPPA3, DPPA4, DPYSL3, DPYSL5, DRAM1, DRAM2, DRD2, DSC1, DSC2, DSG2, DSG3, DSP, DTNB, DUSP6, DUSP7, DVL1, DZIP1, DZIP1L, E2F7, EDA, EDARADD, EEA1, EED, EFCAB8, EFR3B, EGLN1, EHD1, EI24, ELAVL4, ELFN1, EMID1, EML5, EN2, ENDOD1, ENPEP, ENPP3, ENTPD4, EOGT, EOMES, EPB41L1, EPHB2, EPN3, EPPK1, EPS15, EPS8L1, ERAS, EREG, ESPNL, ESRRB, ESRRG, ETFDH, ETV1, EZR, FAAH, FADS3, FAM151A, FAM221A, FAM3B, FASTKD1, FBXL5, FBXO5, FCER1G, FCHO2, FCN2, FDX1, FDXR, FEM1C, FER1L5, FERMT2, FEZ1, FHIP2A, FHIT, FITM2, FLRT2, FMNL1, FNBP1, FNIP2, FOLR1, FOXN2, FREM1, FSD1, FSTL1, FUCA1, FUOM, FUT1, FXYD4, FYB1, FZD4, GABBR2, GABPA, GABPB2, GABRD, GADD45G, GAL3ST1, GALC, GALK1, GALNT10, GALNT11, GALNTL5, GAPDHS, GAR1, GATA6, GBA1, GCSH, GDA, GDE1, GDF3, GDPD3, GEMIN5, GET1, GFOD1, GFRA2, GIPC2, GK, GLB1, GLDC, GLI1, GLI2, GLIS2, GLT1D1, GLUD1, GM2A, GNA11, GNAQ, GNAZ, GNG12, GNPDA1, GNPTAB, GNRH2, GPC4, GPC6, GPRASP2, GPRASP3, GPRC5A, GPRC5C, GRAP, GRHL1, GRIN1, GRK5, GRSF1, GULP1, GYG1, H2BC5, HACD2, HAVCR1, HCFC2, HCK, HEBP1, HENMT1, HERC4, HFE, HGH1, HHEX, HIGD1A, HINT3, HIP1, HIVEP3, HLF, HMGN5, HMOX1, HOMER2, HPDL, HSD17B14, HSD17B4, IBTK, ICOSLG, IDH3A, IFFO2, IFI35, IGF2BP2, IGF2R, IGSF5, IGSF9B, IL18, IL25, ILDR2, IMMP2L, INPP4A, INPP5D, ISCA2, ISOC1, ITGA10, ITGA5, ITGA9, ITIH5, ITPK1, ITPRIP, ITSN1, JAM3, JCAD, JPH2, JUN, KAZN, KBTBD3, KCNA1, KCNAB2, KCNG3, KCNJ11, KCNJ14, KCNK5, KCNQ1, KCNRG, KCTD1, KDM4C, KGD4, KIAA1549, KIAA1549L, KIAA1671, KIF1A, KIT, KITLG, KLF10, KLF5, KLHDC4, KLHDC8A, KLHL32, KLHL5, KRABD3, KRT18, KRT8, LAD1, LAMB2, LAP3, LARGE2, LARP1B, LARP7, LAS1L, LASP1, LAT, LGALS4, LGI3, LGMN, LGR5, LHX1, LIMA1, LIMS2, LIN28A, LIPG, LIPH, LIX1L, LMNB1, LMO1, LPCAT2, LPCAT3, LPCAT4, LRIG1, LRP2, LRRC24, LYAR, LZTS3, MAFB, MAIP1, MAOA, MAP1B, MAP2K3, MAP3K21, MAP6D1, MAPK11, MAPK14, MAPK9, MARK1, MCOLN1, MCOLN2, MCRIP2, MDFI, MDN1, ME2, MED23, MEF2C, MEI1, MEIS2, MELTF, METAP1, METRNL, METTL22, MFSD1, MFSD8, MGARP, MGAT3, MGAT4A, MICAL1, MICALL2, MID2, MIMS1, MINDY3, MIOX, MITF, MKNK1, MKNK2, MLLT3, MNMIP1, MORN5, MOSPD1, MPND, MRI1, MROH6, MROH7, MSC, MSI1, MSN, MTA3, MTHFD1L, MTHFD2, MTM1, MTMR9, MUC20, MXD3, MYBBP1A, MYBPC2, MYC, MYCN, MYH7B, MYO1B, MYO1C, MYO1G, MYO5A, MYO6, MYO9A, NAAA, NACC2, NALF2, NAMPT, NANOG, NAP1L1, NAPEPLD, NAV1, NCMAP, NCOA1, NCOA7, NEDD4, NEIL3, NELL2, NETO2, NEU1, NFE2L3, NGEF, NHERF1, NHLRC1, NIBAN1, NIPSNAP2, NKAIN1, NKD2, NKRF, NLN, NLRP7, NODAL, NOP2, NOX3, NPC1, NPC2, NPHS1, NPL, NR1D2, NR1H2, NRDC, NSMAF, NSUN5, NT5DC1, NTNG1, NTRK1, NUDT4, OAF, OCRL, ODAD3, OLFML1, ORC1, ORC6, OSBPL11, OSBPL8, OSGIN1, OTUD1, OTX2, OVOL2, OXCT1, P2RX1, P2RX5, P2RY2, PAG1, PALD1, PANK1, PARP2, PBX4, PCBP3, PCSK5, PDCD11, PDCD7, PDE11A, PDE3A, PDGFC, PDIA5, PDK1, PDK3, PDLIM1, PDZRN4, PELI2, PERP, PEX11A, PEX11G, PGM1, PGM2, PGM2L1, PGPEP1, PHEX, PHOSPHO1, PIGH, PIGY, PIM2, PIP4K2B, PIWIL2, PIWIL4, PKDCC, PKP1, PKP2, PKP3, PLCD4, PLCL2, PLEKHA5, PLEKHD1, PLEKHF2, PLEKHM1, PLGRKT, PLIN2, PLP2, PLPP3, PLPPR3, PNLDC1, PNP, PODN, POF1B, POLR1A, POLR1G, POLR3E, POLR3G, POM121C, POP1, POU5F1, PPARGC1A, PPAT, PPEF2, PPFIBP1, PPM1E, PPM1F, PPM1G, PPM1K, PPM1L, PPP1R21, PPP1R27, PPP1R9A, PPP2R2C, PPP2R5A, PPT1, PRAP1, PRDM14, PRDM4, PRDX1, PRDX3, PRDX5, PRDX6, PRELID1, PRELID3B, PRKCA, PRKCB, PRKCD, PRRG2, PRRG3, PRTG, PRUNE1, PRUNE2, PSAP, PSIP1, PSORS1C2, PTGES, PTGES3L, PTGS1, PTPN14, PTPN3, PTPRS, PUS3, PXK, PYGM, PYURF, QTRT2, RAB11FIP4, RAB11FIP5, RAB24, RAB27A, RAB30, RAB37, RAB38, RAB3C, RAB3IL1, RABEP1, RALB, RALGDS, RAP1GDS1, RAP2B, RARG, RASA2, RASGRF2, RASGRP1, RASL10B, RASL11A, RASSF4, RASSF5, RASSF8, RBM38, RBM41, RBM44, RBP2, RBPMS2, RENBP, REPIN1, REV1, RFFL, RGCC, RGL1, RGN, RHNO1, RHOB, RHOBTB2, RHOQ, RIMKLB, RIMS4, RIN3, RIT1, RMC1, RMDN2, RNASE12, RNF138, RPIA, RPS6KA1, RPUSD2, RRAGC, RRAGD, RSPO3, RTN4R, RTTN, RUFY3, S100Z, S1PR5, SACK1B, SACK1F, SACS, SAPCD2, SC5D, SCD, SCIN, SCN11A, SCN3B, SCNN1A, SCP2, SCPEP1, SDC4, SDCBP2, SEC14L1, SEPTIN3, SEPTIN5, SERAC1, SERPINB1, SERPINE2, SFN, SFRP1, SFXN1, SH2D2A, SH3GL1, SH3PXD2A, SH3TC1, SHD, SHLD2, SHTN1, SIPA1L2, SKIL, SLC10A1, SLC10A4, SLC12A6, SLC16A5, SLC16A6, SLC17A7, SLC17A8, SLC24A4, SLC25A22, SLC25A30, SLC25A32, SLC25A33, SLC25A43, SLC25A47, SLC25A51, SLC27A5, SLC28A3, SLC2A5, SLC2A8, SLC30A2, SLC31A1, SLC31A2, SLC34A2, SLC35E4, SLC36A1, SLC38A7, SLC39A14, SLC40A1, SLC41A2, SLC43A3, SLC46A3, SLC49A3, SLC49A4, SLC66A3, SLC7A2, SLC7A3, SLC8B1, SLCO2A1, SLCO4C1, SLIT2, SMAP2, SMPD3, SMYD2, SNAI1, SNX10, SNX13, SNX18, SNX2, SNX20, SNX22, SNX3, SNX30, SNX6, SOAT1, SOCS6, SOD2, SOHLH1, SORBS1, SORCS2, SOX11, SOX2, SOX21, SPAG1, SPATA1, SPATA20, SPINK7, SPNS1, SPRY1, SPRY2, SPRY4, SPSB4, SREBF1, SRGAP1, SRRM1, ST3GAL5, ST6GALNAC1, STAP2, STARD3, STEAP4, STK10, STK31, STS, STX17, STX7, STXBP5L, SUCLA2, SVIP, SYCE1L, SYCP3, SYNE1, SYNGR1, SYNPO2, SYT7, SYTL3, TACC2, TAF11, TAF1B, TAF4B, TBC1D17, TBC1D8, TBC1D8B, TBC1D9, TBX3, TCAP, TCEAL9, TCOF1, TDRD5, TEAD2, TEAD4, TEDC1, TENT5B, TESK2, TET2, TEX13C, TFAM, TFEB, TFPI, THAP8, THBD, THEM6, THSD1, TIGAR, TLCD1, TLN2, TLR1, TLR7, TMEM109, TMEM126A, TMEM135, TMEM145, TMEM150A, TMEM150B, TMEM168, TMEM177, TMEM184C, TMEM210, TMEM255A, TMEM268, TMEM38B, TMEM63A, TMEM79, TMEM86A, TMEM92, TMIGD2, TMOD3, TMPO, TMPPE, TMT1A, TNFRSF19, TNFSF4, TNNI3, TOB1, TOLLIP, TOMM20, TOR4A, TPMT, TPRN, TRIM10, TRIM13, TRIM15, TRIM26, TRIM27, TRIM29, TRIM31, TRIM40, TRIM50, TRIML2, TRPA1, TRPM2, TRUB1, TSPAN18, TSPAN9, TTC39B, TTN, TTPAL, TUBB4A, TWNK, TXNDC16, TXNIP, TXNRD1, TXNRD3, UAP1L1, UBASH3B, UBE2E2, UBIAD1, UGCG, UNC13A, UPP1, URB1, USP1, USP13, USP36, USP44, USPL1, UTF1, UTP4, UVRAG, VANGL2, VDR, VNN1, VPS35L, VRTN, VSIG10L, WASHC4, WDR3, WDR76, WDR81, WNK3, WNT3A, XG, XKR5, XPNPEP2, YBX2, YTHDF2, ZBTB2, ZBTB33, ZBTB45, ZCCHC14, ZDHHC18, ZDHHC2, ZDHHC23, ZDHHC3, ZFAND2A, ZFP36L2, ZFP57, ZFYVE21, ZIC3, ZIM2, ZNF134, ZNF135, ZNF296, ZNF304, ZNF319, ZNF471, ZNF583, ZNF641, ZNF703, ZNF827, ZSCAN10, ZSCAN4, ZYG11A
Column: 12864_2019_6044_MOESM1_ESM.xlsx-cluster3-Ssc_symbol
Caption: Based on the analysis of DEG (FDR 0.**1**)  Table S1. DEGs across the stages from porcine embryos on Day 8, 10, and 12, respectively. (XLSX 2707 kb)

Genes (1135): AASDH, AASDHPPT, AASS, ABCA2, ABCB10, ABCB9, ABCC2, ABCC5, ABCD1, ABCG2, ABHD12, ABHD12B, ABHD18, ABHD6, ABTB3, ACAN, ACSL1, ACSL6, ADAM11, ADAM19, ADAM32, ADAM8, ADAM9, ADAMTS17, ADAMTSL2, ADCY10, ADGRB2, ADGRG2, ADGRG6, ADIPOR1, ADM5, ADORA2A, ADTRP, AFDN, AGFG1, AGO2, AGPAT5, AGTPBP1, AKR1A1, ALDH1L2, ALDH3B1, ALDH3B2, ALDH4A1, ALKBH5, ALPI, ALPK3, AMDHD2, AMIGO1, AMN, ANHX, ANKRD29, ANKRD35, ANKRD50, ANO1, ANO5, ANXA10, ANXA6, APBA1, APC, APOBR, APRT, AQP3, AQP9, ARG1, ARG2, ARHGAP18, ARHGAP27, ARL14EPL, ARL5A, ARL6IP5, ARL8B, ARPP21, ASB18, ASCL2, ASIC1, ASNSD1, ASPG, ASPNAT, ASTN1, ATAD3A, ATN1, ATP10D, ATP11B, ATP13A2, ATP1B3, ATP2B1, ATP6V0A1, ATP6V1A, ATP6V1C2, ATP8A1, AXIN2, B3GNT2, B3GNT8, B4GALT5, BAG2, BAHCC1, BAIAP2L1, BARD1, BATF2, BCAN, BCL2L1, BCL6, BCL6B, BDH1, BEST2, BIRC3, BKGD, BLNK, BMERB1, BNC2, BPI, BRWD3, BTK, BTN1A1, BTN2A2, C10orf90, C1GALT1, C20orf202, C2CD2, C2CD4C, C2orf76, C4orf46, C6orf132, C8orf82, CA8, CACHD1, CACNA1H, CACNA1S, CACNA2D1, CALCA, CALHM4, CALHM5, CALML5, CAMK1G, CAMK2D, CAMKK1, CAPN5, CAPN6, CAPRIN1, CARM1, CARNMT1, CASKIN2, CASQ2, CASR, CASS4, CAT, CBL, CCDC134, CCDC43, CCDC68, CCDC69, CCDC86, CCL3L1, CCNB1IP1, CCND3, CCNE1, CCNJL, CCSER1, CD37, CD81, CD82, CD9, CDC25A, CDC42EP1, CDH22, CDIPT, CDK20, CDK5R1, CDKL1, CDS1, CDX2, CECR2, CEMIP, CEP131, CEP192, CEP250, CEP85L, CEPT1, CERS3, CERS6, CFAP184, CFL2, CHRNA3, CHST11, CHST9, CITED4, CKAP2L, CLDN8, CLIC1, CLIC4, CLIP1, CLN3, CLN6, CLN8, CLUH, CMKLR2, CMTM4, CNDP2, CNOT12, CNRIP1, CNTNAP2, COL11A1, COL27A1, COL5A1, COL6A1, COLGALT2, COTL1, CPE, CPLX1, CPT1B, CRABP2, CRACDL, CRHR1, CRIP1, CRK, CRMP1, CRYBG2, CSTB, CT55, CTBP2, CTDSPL, CTH, CTNNAL1, CTPS1, CTSC, CTSD, CTSW, CXCR4, CYP1B1, CYP27B1, CYP2D6, CYP2S1, CYYR1, DACT1, DAGLA, DAPL1, DAZL, DBN1, DBP, DCBLD2, DCLK3, DCLRE1C, DCTD, DCUN1D3, DDI2, DDX31, DENND3, DENND4A, DENR, DEPDC7, DGKZ, DIP2C, DIPK1A, DKKL1, DLGAP3, DMD, DMXL2, DNAH3, DNAJB1, DNAJC12, DNAJC13, DNAJC27, DNMT3A, DOK6, DOK7, DPP4, DPPA2, DPPA3, DPPA4, DPYSL3, DPYSL5, DRAM1, DRAM2, DRD2, DSC1, DSC2, DSG2, DSG3, DSP, DTNB, DUSP6, DUSP7, DVL1, DZIP1, DZIP1L, E2F7, EDA, EDARADD, EEA1, EED, EFCAB8, EFR3B, EGLN1, EHD1, EI24, ELAVL4, ELFN1, EMID1, EML5, EN2, ENDOD1, ENPEP, ENPP3, ENTPD4, EOGT, EOMES, EPB41L1, EPHB2, EPN3, EPPK1, EPS15, EPS8L1, ERAS, EREG, ESPNL, ESRRB, ESRRG, ETFDH, ETV1, EZR, FAAH, FADS3, FAHD2A, FAM151A, FAM221A, FAM3B, FASTKD1, FBXL5, FBXO5, FCER1G, FCHO2, FCN2, FDX1, FDXR, FEM1C, FER1L5, FERMT2, FEZ1, FHIP2A, FHIT, FITM2, FLRT2, FMNL1, FNBP1, FNIP2, FOLR1, FOXN2, FREM1, FSAF1, FSD1, FSTL1, FUCA1, FUOM, FUT1, FXYD4, FYB1, FZD4, GABBR2, GABPA, GABPB2, GABRD, GADD45G, GAL3ST1, GALC, GALK1, GALNT10, GALNT11, GALNTL5, GAPDHS, GAR1, GATA6, GBA1, GCSH, GDA, GDE1, GDF3, GDPD3, GEMIN5, GET1, GFOD1, GFRA2, GIPC2, GK, GLB1, GLDC, GLI1, GLI2, GLI4, GLIS2, GLT1D1, GLUD1, GM2A, GNA11, GNAQ, GNAZ, GNG12, GNPDA1, GNPTAB, GNRH2, GPC4, GPC6, GPRASP2, GPRASP3, GPRC5A, GPRC5C, GRAP, GRHL1, GRIN1, GRK5, GRSF1, GRXCR1, GSTA1, GSTA5, GULP1, GYG1, H2BC15, H2BC5, HACD2, HAVCR1, HCFC2, HCK, HEBP1, HENMT1, HERC4, HFE, HGH1, HHEX, HIGD1A, HINT3, HIP1, HIVEP3, HLF, HMGN5, HMOX1, HNRNPA1, HOMER2, HPDL, HSD17B14, HSD17B4, HSPA1B, IBTK, ICOSLG, IDH3A, IFFO2, IFI35, IGF2BP2, IGF2R, IGSF5, IGSF9B, IL18, IL25, ILDR2, IMMP2L, INPP4A, INPP5D, ISCA2, ISOC1, ITGA10, ITGA5, ITGA9, ITIH5, ITPK1, ITPRIP, ITSN1, JAM3, JCAD, JPH2, JUN, KAZN, KBTBD3, KBTBD6, KCNA1, KCNAB2, KCNG3, KCNJ11, KCNJ14, KCNK5, KCNQ1, KCNRG, KCTD1, KDM4C, KGD4, KIAA1549, KIAA1549L, KIAA1671, KIF1A, KIN, KIT, KITLG, KLF10, KLF5, KLHDC4, KLHDC8A, KLHL32, KLHL5, KRABD3, KRT18, KRT8, LAD1, LAMB2, LAP3, LARGE2, LARP1B, LARP7, LAS1L, LASP1, LAT, LEFTY2, LGALS4, LGI3, LGMN, LGR5, LHX1, LIMA1, LIMS2, LIN28A, LIPG, LIPH, LIX1L, LMNB1, LMO1, LPCAT2, LPCAT3, LPCAT4, LRIG1, LRP2, LRRC24, LYAR, LZTS3, MACIR, MAFB, MAGEA8, MAIP1, MAOA, MAP1B, MAP2K3, MAP3K21, MAP6D1, MAPK11, MAPK14, MAPK9, MARK1, MCOLN1, MCOLN2, MCRIP2, MDFI, MDN1, ME2, MEF2C, MEI1, MEIS2, MELTF, METAP1, METRNL, METTL22, MFSD1, MFSD8, MGARP, MGAT3, MGAT4A, MICAL1, MICALL2, MICB, MID2, MIMS1, MINDY3, MIOX, MITF, MKNK1, MKNK2, MLLT3, MNMIP1, MORN5, MOSPD1, MPND, MRI1, MROH6, MROH7, MSC, MSI1, MSN, MTA3, MTHFD1L, MTHFD2, MTM1, MTMR9, MUC20, MXD3, MYBBP1A, MYBPC2, MYC, MYCN, MYH7B, MYO1B, MYO1C, MYO1G, MYO5A, MYO6, MYO9A, NAAA, NACC2, NALF2, NAMPT, NANOG, NAP1L1, NAPEPLD, NAV1, NCMAP, NCOA1, NCOA7, NEDD4, NEIL3, NELL2, NETO2, NEU1, NFE2L3, NGEF, NHERF1, NHLRC1, NIBAN1, NICOL1, NIPSNAP2, NKAIN1, NKD2, NKRF, NLGN4X, NLN, NLRP7, NOA1, NODAL, NOP2, NOX3, NPC1, NPC2, NPHS1, NPL, NR1D2, NR1H2, NRDC, NSMAF, NSUN5, NT5DC1, NTNG1, NTRK1, NUDT4, OAF, OCRL, ODAD3, OLFML1, ORC1, ORC6, OSBPL11, OSBPL8, OSGIN1, OTUD1, OTX2, OVOL2, OXCT1, P2RX1, P2RX5, P2RY2, PAG1, PALD1, PANK1, PARP2, PBX4, PCBP3, PCNA, PCSK5, PDCD11, PDCD7, PDE11A, PDE3A, PDE4DIP, PDGFC, PDIA5, PDK1, PDK3, PDLIM1, PDZRN4, PELI2, PERP, PEX11A, PEX11G, PGCKA1, PGM1, PGM2, PGM2L1, PGPEP1, PHEX, PHOSPHO1, PIGH, PIGY, PIM2, PIP4K2B, PIWIL2, PIWIL4, PKDCC, PKP1, PKP2, PKP3, PLCD4, PLCL2, PLCXD1, PLEKHA5, PLEKHD1, PLEKHF2, PLEKHM1, PLGRKT, PLIN2, PLP2, PLPP3, PLPPR3, PNLDC1, PNP, PODN, POF1B, POLR1A, POLR1G, POLR3E, POLR3G, POM121C, POP1, POU5F1, PPARGC1A, PPAT, PPEF2, PPFIBP1, PPM1E, PPM1F, PPM1G, PPM1K, PPM1L, PPP1R21, PPP1R27, PPP1R9A, PPP2R2C, PPP2R5A, PPT1, PRAP1, PRDM14, PRDM4, PRDX1, PRDX3, PRDX5, PRDX6, PRELID1, PRELID3B, PRKCA, PRKCB, PRKCD, PRODH, PRRG2, PRRG3, PRTG, PRUNE1, PRUNE2, PSAP, PSIP1, PSORS1C2, PTGES, PTGES3L, PTGS1, PTPN14, PTPN3, PTPRS, PUS3, PXK, PYGM, PYURF, QTRT2, RAB11FIP4, RAB11FIP5, RAB24, RAB27A, RAB30, RAB37, RAB38, RAB3C, RAB3IL1, RABEP1, RAET1E, RALB, RALGDS, RAP1GDS1, RAP2B, RARG, RASA2, RASGRF2, RASGRP1, RASL10B, RASL11A, RASSF4, RASSF5, RASSF8, RBM38, RBM41, RBM44, RBP2, RBPMS2, RENBP, REPIN1, REV1, RFFL, RGCC, RGL1, RGN, RHNO1, RHOB, RHOBTB2, RHOQ, RIMKLB, RIMS4, RIN3, RIT1, RMC1, RMDN2, RNASE12, RNF138, RPIA, RPS6KA1, RPUSD2, RRAGC, RRAGD, RSPO3, RTN4R, RTTN, RUFY3, S100Z, S1PR5, SACK1B, SACK1F, SACS, SAPCD2, SC5D, SCD, SCIN, SCN11A, SCN3B, SCNN1A, SCP2, SCPEP1, SCRN3, SDC4, SDCBP2, SEC14L1, SEPTIN3, SEPTIN5, SERAC1, SERPINA2, SERPINB1, SERPINB6, SERPINE2, SET, SFN, SFRP1, SFXN1, SH2D2A, SH3GL1, SH3PXD2A, SH3TC1, SHD, SHFL, SHLD2, SHTN1, SIPA1L2, SKIL, SLC10A1, SLC10A4, SLC12A6, SLC16A5, SLC16A6, SLC17A7, SLC17A8, SLC24A4, SLC25A22, SLC25A30, SLC25A32, SLC25A33, SLC25A43, SLC25A47, SLC25A51, SLC27A5, SLC28A3, SLC2A5, SLC2A8, SLC30A2, SLC31A1, SLC31A2, SLC34A2, SLC35E4, SLC36A1, SLC38A7, SLC39A14, SLC40A1, SLC41A2, SLC43A3, SLC46A3, SLC47A1, SLC47A2, SLC49A3, SLC49A4, SLC66A3, SLC7A2, SLC7A3, SLC8B1, SLC9C2, SLCO2A1, SLCO4C1, SLIT2, SMAP2, SMCO4, SMPD3, SMYD2, SNAI1, SNU13, SNX10, SNX13, SNX18, SNX2, SNX20, SNX22, SNX3, SNX30, SNX6, SOAT1, SOCS6, SOD2, SOHLH1, SORBS1, SORCS2, SOX11, SOX2, SOX21, SPAG1, SPATA1, SPATA20, SPINK7, SPNS1, SPRY1, SPRY2, SPRY4, SPSB4, SREBF1, SRGAP1, SRRM1, ST3GAL5, ST6GALNAC1, STAP2, STARD3, STEAP4, STK10, STK31, STS, STX17, STX7, STXBP5L, SUCLA2, SVIP, SYCE1L, SYCP3, SYNE1, SYNGR1, SYNPO2, SYT7, SYTL3, TACC2, TAF11, TAF1B, TAF4B, TBC1D17, TBC1D8, TBC1D8B, TBC1D9, TBX3, TCAP, TCEAL9, TCOF1, TDRD5, TEAD2, TEAD4, TEDC1, TENT5B, TESK2, TET2, TEX13C, TFAM, TFEB, TFPI, THAP8, THBD, THEM6, THSD1, TIGAR, TLCD1, TLE1, TLE7, TLN2, TLR1, TLR7, TMEM109, TMEM126A, TMEM135, TMEM145, TMEM150A, TMEM150B, TMEM168, TMEM177, TMEM184C, TMEM210, TMEM255A, TMEM268, TMEM38B, TMEM63A, TMEM79, TMEM86A, TMEM92, TMIGD2, TMOD3, TMPO, TMPPE, TMT1A, TNFRSF19, TNFSF4, TNNI3, TOB1, TOLLIP, TOMM20, TOR4A, TPMT, TPRN, TPSB2, TRIM10, TRIM13, TRIM15, TRIM26, TRIM27, TRIM29, TRIM31, TRIM40, TRIM50, TRIML2, TRPA1, TRPM2, TRUB1, TSPAN18, TSPAN9, TTC39B, TTN, TTPAL, TUBB4A, TWNK, TXNDC16, TXNIP, TXNRD1, TXNRD3, UAP1L1, UBASH3B, UBE2E2, UBIAD1, UGCG, UNC13A, UPP1, URB1, USP1, USP13, USP36, USP44, USPL1, UTF1, UTP4, UVRAG, VANGL2, VDR, VNN1, VPS35L, VRTN, VSIG10L, WASHC2A, WASHC4, WDR3, WDR76, WDR81, WNK3, WNT3A, XG, XKR5, XPNPEP2, YBX2, YTHDF2, ZBTB2, ZBTB33, ZBTB45, ZCCHC14, ZDHHC18, ZDHHC2, ZDHHC23, ZDHHC3, ZFAND2A, ZFP2, ZFP36L2, ZFP57, ZFYVE21, ZIC3, ZIM2, ZKSCAN8, ZNF134, ZNF135, ZNF154, ZNF17, ZNF177, ZNF211, ZNF227, ZNF280A, ZNF296, ZNF304, ZNF319, ZNF418, ZNF471, ZNF549, ZNF550, ZNF551, ZNF583, ZNF586, ZNF641, ZNF703, ZNF772, ZNF773, ZNF791, ZNF827, ZNF850, ZPBP2, ZSCAN10, ZSCAN4, ZYG11A
Column: 12864_2019_6044_MOESM1_ESM.xlsx-cluster3-Hsa_symbol
Caption: Based on the analysis of DEG (FDR 0.**1**)  Table S1. DEGs across the stages from porcine embryos on Day 8, 10, and 12, respectively. (XLSX 2707 kb)

Genes (518): ABHD2, ABRACL, ACADSB, ACAP1, ACER2, ACP3, ACP4, ACRBP, ACSS1, ACYP2, ADA, ADAM15, AGO4, AHR, ALCAM, ALPK1, ANAPC11, ANKRD13D, ANKRD22, ANKRD6, ANXA1, ANXA9, AP1S3, APAF1, ARHGAP42, ARHGDIB, ARHGEF6, ARL16, ARL3, ARL8A, ARPC1B, ARRB1, ARRDC1, ASL, ATOSA, ATOSB, ATOX1, ATP12A, ATP13A3, ATP1B1, ATP7B, ATP8B1, AXL, B3GAT3, BAD, BAIAP2, BAIAP3, BBOX1, BBS1, BBS9, BCAM, BCAR3, BCL2L14, BEX1, BICDL2, BIN2, BMF, BMPR1B, BORCS7, BPHL, BSPRY, C5AR1, C5AR2, CACNA2D4, CADM1, CADM4, CALCOCO1, CASP8, CATSPERZ, CAVIN2, CCDC102A, CCDC85C, CCNG2, CCNO, CCS, CCSER2, CD99, CDC50B, CDK17, CDKN1A, CELA1, CEP170B, CEP89, CFAP54, CHKA, CHMP4C, CHRM3, CHRNE, CIB2, CITED1, CKMT1A, CLDN1, CLDN3, CLSTN1, CNN2, CORO1B, COX7A1, CPM, CPNE8, CREB3, CREB3L4, CRELD1, CRIP2, CST6, CTBS, CTSB, CTSF, CTSL, CXCL16, CYP39A1, CYP51A1, CYTH3, DAZAP2, DBNDD1, DCAF6, DEFB1, DGKH, DHCR24, DIAPH2, DIPK1B, DLL1, DNASE1, DOCK3, DOK4, DPPA5, DPYD, DYNC2I1, DYNC2I2, DYRK1B, ECI2, EFNA1, EFNA5, EHD4, EID1, ELK3, ELOVL3, EMILIN2, EML3, ENTPD6, ENTREP1, EPAS1, EPGN, EPHA7, EPS8L2, ERAP1, ERBB3, EVA1B, EVPL, FAIM, FAM241B, FBXL7, FBXO2, FBXO44, FBXW9, FDFT1, FDPS, FERMT1, FES, FGFR2, FGGY, FHL2, FLCN, FMC1, FMO4, FOXA1, FOXO1, FOXO3, FRY, FRYL, FSTL3, FZD10, FZD6, GADD45A, GDF6, GFRA2, GFRA3, GGT6, GLI3, GLIPR1, GLO1, GMDS, GNAI1, GPC3, GPR137, GPR143, GPX1, GPX4, GRAMD2A, GRAMD4, GREB1L, GRHL2, GRN, GSDMA, GSE1, GSTK1, GUCY2C, HAGHL, HAND1, HBEGF, HDAC5, HEATR5A, HEY1, HINT2, HOXA9, HR, HSD17B8, HYAL4, HYCC1, ID2, ID4, IFNG, IFT122, IGF1R, IGFBP5, IKBIP, INF2, ING4, INPP5E, IRF5, IRS1, IRX3, IRX4, ITGA3, ITGA6, JAG2, JDP2, KBTBD11, KCNF1, KCNJ15, KCNK1, KCTD17, KDM4B, KDM7A, KIAA0930, KIF1C, KIF26B, KIF27, KIF3C, KIFC2, KIFC3, KLHDC9, KLHL24, KLHL42, KRCC1, KREMEN2, KRT19, L3MBTL1, LAMC2, LDHA, LETM2, LGR4, LHFPL2, LIN7B, LNPEP, LONP2, LPGAT1, LRP10, LRRC66, LRRC8A, LRRC8D, LY6G6C, LZTS2, MADD, MAP1LC3A, MAP1LC3B, MAP3K8, MAPK13, MAPK4, MARCHF8, MATK, MBOAT2, MCRIP1, METTL26, MFAP5, MFSD6, MGAT5B, MICAL2, MMP11, MMP15, MORN2, MROH1, MRTFA, MT1A, MTHFR, MTMR8, MTURN, MXD4, MXRA8, MYADM, MYL3, MYL6, MYL9, MYO1D, MYO7B, MYOZ1, NAALADL2, NATD1, NDRG1, NDRG2, NEK11, NFATC1, NIPAL2, NIPAL4, NOS2, NQO1, NR2F2, NRBP2, NRIP1, NUCB2, OSBP2, OSBPL10, OSBPL2, OTULIN, P2RY1, PAK3, PAQR4, PARP9, PAXX, PC, PCCB, PCK2, PDE7A, PDGFA, PDIA2, PDLIM2, PEMT, PGAP2, PGF, PHF1, PHGDH, PKNOX2, PLBD1, PLEKHA7, PLEKHM3, PLPP2, PLXNA3, PM20D2, PMEPA1, PNKD, POPDC3, PPARG, PPFIBP2, PPM1M, PPM1N, PPP1R15A, PPP1R16A, PPP1R37, PPP1R9B, PRELID2, PRICKLE1, PRKCZ, PRPSAP1, PRRG4, PRSS12, PRSS16, PSAT1, PSCA, PSME2, PTMA, PWWP2B, PWWP3B, PYCR3, QPCT, RAB15, RAB36, RAB3IP, RAB4A, RAI1, RALGPS1, RASSF3, RASSF6, RBM3, RCAN1, RELL1, RGS12, RGS20, RHBDL1, RIMS2, RIPOR1, RNASE1, RNASE4, RNASET2, RNF103, RNF135, RNF144B, RNF215, RNLS, RPS6KB2, RTKN, S100A1, S100A11, S100A6, SAG, SAMD10, SAT1, SEC24D, SELENOM, SELENOP, SERINC2, SERPINB6, SGCB, SGMS1, SGPP1, SH2D3A, SH3BP1, SH3PXD2B, SH3RF1, SH3YL1, SHISA4, SHISA8, SHMT1, SIGIRR, SIX4, SLC15A2, SLC16A10, SLC16A9, SLC19A1, SLC19A3, SLC1A4, SLC22A15, SLC22A23, SLC23A1, SLC30A3, SLC33A2, SLC35G2, SLC36A2, SLC44A2, SLC44A3, SLC4A9, SLC50A1, SLC52A3, SLC5A5, SLC66A1, SLC7A4, SMIM1, SNX31, SOCS3, SORT1, SOX4, SPEF2, SPINT2, SPP1, SPTB, SRGAP3, SRPK3, SSBP2, SSH3, ST3GAL3, STYK1, SUCLG2, SUFU, SULF1, SULT4A1, SUSD1, SYDE1, SYTL1, TAMALIN, TANC1, TBX2, TESK1, TET3, TEX15, TGFB1, TGM3, THNSL2, TIAM1, TLCD5, TLE2, TLE5, TLN1, TM7SF2, TMC8, TMEM106B, TMEM154, TMEM218, TMEM37, TMEM59, TMEM63B, TMSB10, TMSB4X, TMUB1, TPD52, TPK1, TPM4, TPRA1, TRAPPC5, TRAPPC6A, TRIM68, TRPC1, TTC21A, TTC23, TTC39A, UCP2, UNC13B, USP20, UST, VPS28, VPS9D1, VTCN1, WBP1, WDR31, WFDC2, WNT4, WNT7A, WTIP, XKRX, YPEL5, ZBTB4, ZC3H12C, ZDHHC13, ZHX1, ZNF316, ZNF428, ZNF512B, ZNF664, ZNF688, ZNF76, ZSWIM4
Column: 12864_2019_6044_MOESM1_ESM.xlsx-cluster4-Ssc_symbol
Caption: Based on the analysis of DEG (FDR 0.**1**)  Table S1. DEGs across the stages from porcine embryos on Day 8, 10, and 12, respectively. (XLSX 2707 kb)

Genes (47): ACP4, ACYP2, AGO4, ANXA1, BCL2L2, C5AR1, CATSPERZ, CAVIN2, CELSR1, CTF1, CXCL16, CYP51A1, ECI2, FAIM, FOXO1, FOXO3, GCNT2, GPX4, GRAMD2A, GSE1, HBEGF, IDI1, KDM7A, KLHL42, MFSD6, MT1A, MZT2B, OTULIN, PCK2, PLPP2, PMEPA1, PYCR3, RIPOR1, RNASE1, SAT1, SELENOM, SELENOP, SERPINB8, SGMS1, SLC1A4, SLC23A1, SLC35G2, SLC44A2, SLC5A5, SPEF2, TLN1, TMSB4X
Column: 12864_2019_6044_MOESM1_ESM.xlsx-cluster4-Alias
Caption: Based on the analysis of DEG (FDR 0.**1**)  Table S1. DEGs across the stages from porcine embryos on Day 8, 10, and 12, respectively. (XLSX 2707 kb)

Paper: PMC6714402 (part 2 of 4)
